Paper: PMC3608605
Gene lists read by software from the paper's tables and supplementary files (Rummagene). Names were converted to human gene symbols, whatever the organism studied; row order is not kept.

Column: pone.0060051.s007.docx-0-Target_Name
Caption: a 1.9 and 2.8 fold reduction of FOXQ1 mRNA levels in SW480 CRC cells (**Table S3**)  Confirmation of in silico analysis. FOXQ1 was knocked down in SW480 cells using two different shRNA constructs (KD1 and KD2). The relative expression levels (fold changes) of genes strongly correlating with FOXQ1 expression in human colon cancer biopsy samples and or genes associated involved in EMT were measured using qRT-PCR. Data is shown as fold changes compared to wild type SW480. T-statistics based on Prototype-based Gene Coexpression analysis of FOXQ1 using the expO data set (GSE2109).(DOCX)  Click here for additional data file
Genes (22): MKI67, SLC12A2, SLC6A6, PERP, MET, ASCL2, MYC, TGFB1, CDX2, SLC7A1, RNF43, SNAI2, FERMT1, VIM, CDH2, CDH1, ZEB1, SLC5A6, FOXQ1, SLCO4A1, MACC1, SLC7A5

Column: pone.0060051.s006.docx-0-Gene
Caption: TPX2, AURKA, yet a negative correlation was observed with EMT-markers (VIM, SNAI2, ZEB2, CDH2) (**Table S2**)  Strong association of FOXQ1 expression with genes involved in Wnt signaling and proliferation. T-statistics based on Prototype-based Gene Coexpression analysis (expO data set (GSE2109)) with respect to the correlation of FOXQ1 with various known direct Wnt targets (AXIN2, APCDD1), markers for proliferation (MKI67, TPX2, AURKA), mesenchymal cells/EMT (VIM, SNAI1, ZEB2, CDH2), differentiated epithelial cells (CDH1) and intestinal stem cells (LGR5).(DOCX)  Click here for additional data file
Genes (11): AURKA, MKI67, ZEB2, SNAI2, VIM, AXIN2, CDH1, TPX2, CDH2, LGR5, APCDD1
